Paper: PMC6993410
Gene lists read by software from the paper's tables and supplementary files (Rummagene). Names were converted to human gene symbols, whatever the organism studied; row order is not kept.

Column: 40246_2020_256_MOESM2_ESM.xlsx-Sheet1-Table_S1_Experimentally_verified_PE-associated_genes
Caption: methTDMs had been identified by other in vitro or mouse model studies (Additional file **2**)  Additional file 2: Table S1. Experimentally verified PE-associated genes
Genes (22): APOA1, ATF3, CDX1, CSF1, CYP11A1, EGFR, ESR1, GATA1, GATA4, HNF1A, HNF4A, IL1RN, IL6ST, MTF1, MUC5B, NDRG1, PDPN, SP1, STAT1, STAT3, TFAP2A, TGFA
